Paper: PMC8246533
Source: Rummagene, which extracts columns of genes from supplementary tables. Genes are given as human symbols even where the study used another organism, and not in the table's order.

Column: main.nxml--No
Caption: food item in the diet, we asked the respondents to specify the substitute product. **Table 8**  Proportion of households having adopted specific milk allocation decisionD1D2D3D4D5D6D7D8D9D10
Genes (6): MAB21L3, ACKR2, DIO2, CENPX, DIO3, UBA7
